Gene lists read by software from the paper's tables and supplementary files (Rummagene). Names were converted to human gene symbols, whatever the organism studied; row order is not kept.

Genes (20): ALK, ATM, BRAF, CDKN2A, CTNNB1, EGFR, ERBB4, KRAS, MAP2, MET, MUC16, NF1, NTRK3, PIK3CA, RB1, RET, ROS1, SMARCA4, STK11, TP53
Column: mmc12.csv--gene
Caption: Supplementary Table 10Data of the top 20 genes with the most frequent mutation and their association with the expression levels of the four DDX genes

Genes (61): AIMP2, BYSL, CBX3, CDK4, DCTPP1, DDX11, DDX18, DDX5, DDX55, DDX56, DUSP2, EXOSC5, FARSA, FASTKD4, GNL3, GRWD1, HK2, HSPD1, HSPE1, IMP4, IPO4, LAS1L, MAP3K6, MCM4, MCM5, MPHOSPH10, MRTO4, MYBBP1A, MYC, NDUFAF4, NIP7, NOC4L, NOLC1, NOP16, NOP2, NOP56, NPM1, PA2G4, PES1, PHB1, PLK1, PLK4, PPAN, PPRC1, PRMT3, PUS1, RABEPK, RCL1, RRP12, RRP9, SLC19A1, SLC29A2, SORD, SRM, SUPV3L1, TCOF1, TFB2M, TMEM97, UNG, UTP20, WDR43
Column: mmc4.xlsx-LUAD_MUSC-Unnamed_1; mmc4.xlsx-LUAD_MUSC-Unnamed_6; mmc4.xlsx-LUAD_myc_target_correlation-row; mmc4.xlsx-LUSC_myc_target_correlation-row
Caption: Supplementary Table 2Correlation coefficient and p-values of the individual MYC targets

Genes (61): AIMP2, BYSL, CBX3, CDK4, DCTPP1, DDX11, DDX18, DDX55, DDX56, DUSP2, EXOSC5, FARSA, FASTKD4, GNL3, GRWD1, HK2, HSPD1, HSPE1, IMP4, IPO4, LAS1L, MAP3K6, MCM4, MCM5, MPHOSPH10, MRTO4, MYBBP1A, MYC, NDUFAF4, NIP7, NOC4L, NOLC1, NOP16, NOP2, NOP56, NPM1, PA2G4, PES1, PHB1, PLK1, PLK4, PPAN, PPRC1, PRMT3, PUS1, RABEPK, RCL1, RRP12, RRP9, SLC19A1, SLC29A2, SORD, SRM, SUPV3L1, TCOF1, TFB2M, TMEM97, UNG, UTP20, WDR43, WDR74
Column: mmc4.xlsx-LUAD_MUSC-Unnamed_2; mmc4.xlsx-LUAD_MUSC-Unnamed_7; mmc4.xlsx-LUAD_myc_target_correlation-column; mmc4.xlsx-LUSC_myc_target_correlation-column
Caption: Supplementary Table 2Correlation coefficient and p-values of the individual MYC targets

Genes (56): DDX1, DDX10, DDX11, DDX17, DDX18, DDX19A, DDX19B, DDX20, DDX21, DDX23, DDX24, DDX25, DDX27, DDX28, DDX31, DDX39A, DDX39B, DDX3X, DDX3Y, DDX4, DDX41, DDX42, DDX43, DDX46, DDX47, DDX49, DDX5, DDX50, DDX51, DDX52, DDX53, DDX54, DDX55, DDX56, DDX59, DDX6, DDX60, DDX60L, DHX15, DHX16, DHX29, DHX30, DHX32, DHX33, DHX34, DHX35, DHX36, DHX37, DHX38, DHX40, DHX57, DHX58, DHX8, DHX9, INTS6L, RIGI
Column: mmc3.xlsx-Sup_Table_2_DDX_kmplot_data-Gene
Caption: Supplementary Table 1Data of the p-values and HR of all the DEAD/H box genes following KM-plotting analysis

Paper: PMC7779375
